Gene lists read by software from the paper's tables and supplementary files (Rummagene). Names were converted to human gene symbols, whatever the organism studied; row order is not kept.

Genes (120): FRAS1, PALM, RND3, H4C8, GK, SEMA3A, IGDCC4, KYNU, ACSM3, CYP1B1, ROS1, PSRC1, DUSP10, AKR1C2, CDKN1A, GBP5, MKX, SYTL2, GFPT2, DCLK1, USP36, TFPI2, KRT6C, SERPINB2, CPE, SVEP1, PADI4, SC5D, PTGES, PDK3, ZNF703, DDIT3, SPRY4, CTSV, CSF2, CPA4, KLF4, NABP1, CCL20, INSIG1, ENC1, TM4SF19, CREB5, ESM1, VIP, SPC24, NUSAP1, PADI3, CD24, CDH11, NAMPT, PI3, SPHK1, CXCL2, SGK1, LY96, DUSP1, H2BC12, H2AC20, GLIPR1, DKK1, SLPI, DNER, DUSP5, ARTN, ZHX2, KRT6A, KRT34, GDF15, DUT, PPP1R15A, ATF3, IFI16, CAV2, GADD45A, H2AC18, DEFB103B, NRM, FCGBP, ID2, SRI, DMBT1, ARL14, MMP10, AKR1C4, DHRS9, KRT75, TNC, DEFB103A, CXCL6, ANXA10, CLGN, IL23A, SAA1, ID3, SCG5, H4C14, TMEM150A, SOD2, S100A9, STX19, CXCL5, H2BC5, RASSF2, MYPN, SEMA6B, IL6, ANKRD36B, RGMB, IL24, KRT6B, C5orf46, CPEB2, RGS4, ANPEP, HPGD, RGS2, H2AC6, FBLN1, RELN
Column: pone.0031286.s005.xls-72h-affected_genes-Unnamed_8
Caption: were down-regulated. Treatment with CAPE for 72 h altered expression of 147 unique genes (**Table S2**)  List of differentially expressed genes at 72 h post CAPE treatment. Differentially expressed gene at 72 h post CAPE treatment was shown and value of these genes at 24 h post CAPE treatment was also shown for comparison.(XLS)  Click here for additional data file

Genes (23): AKR1C2, LY96, RGS2, AKR1C4, KLF4, GK, H4C8, KRT34, RND3, PADI4, CCL20, H2BC5, PI3, DUSP1, CYP1B1, CDKN1A, H2AC18, GDF15, TM4SF19, CXCL5, DUSP5, SCG5, CXCL2
Column: pone.0031286.s006.xls-24h-72h-common-Unnamed_7
Caption: genes were commonly changed in both 24 h and 72 h treatment (Figure 5, **Table S3**)  List of differentially expressed genes commonly appeared at 24 h and 72 h post CAPE treatment. Expression of genes commonly changed at both 24 h and 72 h post CAPE treatment was shown.(XLS)  Click here for additional data file

Genes (85): SCG5, TFPI2, CXCL2, DKK1, ENC1, RND3, THBS1, RASSF2, ESM1, TUBB, MMP10, GADD45A, LY96, CDKN1A, SERPIND1, NPC1, DEFB103B, SLPI, HMOX1, PPP1R15A, IL23A, ALDH1A3, NAMPT, CCL20, KLF6, FBLN1, FST, CYP1B1, DUSP10, CD24, DUSP5, DUSP1, ID3, CTH, TOP2A, AKR1C3, PADI4, IFI16, ASNS, HPGD, IL11, ID2, SERPINB2, CAV2, ERRFI1, SPHK1, GLIPR1, IL24, ZHX2, SEMA3A, TFAP2A, ROS1, GDF15, DDIT3, NABP1, ATF3, SGK1, CSF2, TUBA1A, SOD2, RGS2, S100P, IL6, TRIB3, GJA1, ARTN, SPRY4, BHLHE40, TNC, DDIT4, CBS, PTGES, ANPEP, VIP, DUT, PMEPA1, KLF4, S100A9, IL13RA2, CXCL8, SAA1, SLC7A11, CTSV, RGS4, PSRC1
Column: pone.0031286.s007.xls-Sheet1-Unnamed_1
Caption: 3.43×10−6. Complete list of genes probes involved in these signaling pathways were shown in **Table S4**  IPA gene function ontology analysis of genes whose expression are significantly changed by CAPE treatment. IPA gene function ontology analysis was shown of genes whose expression are significantly changed by CAPE treatment for 24 h and 72 h.(XLS)  Click here for additional data file

Genes (64): AKR1C2, THBS1, ZNF165, TRIB3, PI3, KLF4, CYP1B1, ASNS, BHLHE40, LAMB3, KLF6, PIR, CXCL8, GJA1, ESM1, GDF15, IL13RA2, AKR1C3, ALDH1A3, MLLT11, ADGRF1, CXCL2, LY96, CDKN1A, TOP2A, TUBA1A, H2BC5, DDIT4, RGS2, TUBB, FST, TM4SF19, AKR1C4, S100P, DNAJB9, LXN, SLC7A11, SLC27A2, FOXD1, DUSP1, PMEPA1, NPC1, KRT34, DUSP5, CXCL5, IFI44, NIBAN1, SCG5, GK, TFAP2A, H4C8, IL11, PADI4, SHISA2, H2BC21, HMOX1, H2AC18, CBS, CTH, RND3, SERPIND1, CCL20, ERRFI1, TMEM156
Column: pone.0031286.s004.xls-24h-affected_genes-Unnamed_8
Caption: by CAPE treatment. CAPE affected expression of 69 unique genes after 24 h treatment (**Table S1**)  List of differentially expressed genes at 24 h post CAPE treatment. Differentially expressed gene at 24 h post CAPE treatment was shown and value of these genes at 72 h post CAPE treatment was also shown for comparison.(XLS)  Click here for additional data file

Paper: PMC3274546
